Gene lists read by software from the paper's tables and supplementary files (Rummagene). Names were converted to human gene symbols, whatever the organism studied; row order is not kept.

Genes (8): C3 C4A C12orf57 C7 C9 C6 C2 C5
Column: ijms-20-00975.nxml--Unnamed_0
Caption: at Kae could be found by comparing the chemical shifts of carbon atoms in **Table 1**  13C nuclear magnetic resonance (NMR) chemical shifts (ppm) for Kae and Kae-sulfonate. The differences resulting from sulfonation Δ = δ(Kae-SO3) − δ(Kae) are also given belowC2C3C4C5C6C7C8C9C10C1’C2’C3’C4’C5’C6’

Paper: PMC6412309
